Paper: PMC10471733
Gene lists read by software from the paper's tables and supplementary files (Rummagene). Names were converted to human gene symbols, whatever the organism studied; row order is not kept.

Column: v319.xml-Table_2-Gene_Symbol
Genes (24): GGCT A2M TTR C3 APOD C4A FGA APOA4 TFPI DCD RPLP2 LPA APOA2 SHANK1 LCN1 HBB ENO1 CTSD CSTA APOL1 F11 KLK7 PRDX2 CTSB
